Paper: PMC6443435
Source: Rummagene, which extracts columns of genes from supplementary tables. Genes are given as human symbols even where the study used another organism, and not in the table's order.

Column: v1.xml-Table_1-Gene_ID
Genes (14): AR, CCL2, CD68, CYP17A1, CYP19A1, ESR1, ESR2, GSR, IL1B, IL6, RPL19, SOD1, SOD2, TNF

Column: v1.xml-Table_2-Peptide_Protein_Target
Genes (6): AR, CYP17A1, CYP19A1, ESR1, ESR2, GAPDH
